Paper: PMC11493948
Gene lists read by software from the paper's tables and supplementary files (Rummagene). Names were converted to human gene symbols, whatever the organism studied; row order is not kept.

Column: 41523_2024_Article_698.nxml-Table_3-Surface_stain
Genes (9): IFNG, IL2, PECAM1, CCR7, FOXP3, CD8A, CTLA4, TNF, CD4
